Source: Rummagene, which extracts columns of genes from supplementary tables. Genes are given as human symbols even where the study used another organism, and not in the table's order.

Genes (968): TTK, IFNL1, THBS1, TRAF6, FLT3LG, LEP, FABP3, LITAF, BMPR2, FST, NRL, REL, CNTF, PAX6, TSC1, JUN, STAT6, PRDM1, PLAT, SERPINE2, SCGB1A1, CYP27B1, NTRK3, MAP3K1, CXCL10, TLR1, IL21R, SQSTM1, CAPN6, SEMA7A, SIRT3, DCLK1, HMOX1, NCOR1, TIFA, AR, CTTN, HOXA9, TNFSF14, PRLR, C5, RNF31, USP14, SKIC2, RNF152, IFIH1, EBI3, LPAR2, BARX2, TERF2IP, CEACAM1, CD14, NR3C2, HOXA7, DICER1, MERTK, NFATC3, THBS4, NEUROD1, CDC42, CTBP2, TRAF3IP2, CSHL1, ENTPD1, GUCY1B1, ETS1, LPL, ZC3HAV1, TBX5, GPR15LG, CPT1B, NFAM1, IL13, CIRBP, HDAC9, CSF2, ATF4, VDR, CHD1, ILKAP, ITGAM, CREM, SOX7, ITCH, CLEC4E, CCN1, LGR4, ADAR, INS, CRP, TRAF2, STEAP3, UBR5, MARK2, EDNRA, NDP, ESRRG, OSM, PPARA, IKZF4, HIPK2, SFMBT1, HSD11B1, F2RL1, RORA, ITGAV, TCF3, ILK, PIK3R1, DPP4, SNAI1, IL18BP, FSTL1, ACSL5, MBP, AREG, KITLG, MAPKAPK3, TNFSF11, LY96, SPI1, IL25, PROX1, TNFRSF10B, IL36B, TFAP2A, MAPK8, MARCHF2, NKX2-5, SSTR2, STUB1, HDGF, NCSTN, GLI1, CD38, NR4A1, REN, SLC30A7, E2F3, CCL11, FOXA2, RAC1, CXCL8, TYROBP, PGLYRP2, PRKCZ, ALOX15, IL22, TAC1, NRTN, RGS2, NFKB1, VCAN, LARP1, ULBP2, BTK, ZMPSTE24, RASSF5, EIF2AK3, CAV1, PTGER2, NTS, RASSF1, NTRK2, MAOA, TLR8, TSLP, CD44, MEN1, VAV1, FGFR1, RLN2, CLDN7, CITED2, FGF9, ROCK2, DHX9, TBK1, NLRP3, NOD2, SFTPD, TLR3, DACH1, IL10, RCAN1, TRIM38, RNASE1, STAT3, DUSP1, PLOD1, CLUH, KRT17, HIVEP1, NKX2-1, WTAP, PCGF2, HAVCR1, LILRB1, EGR1, CUL4B, SERPINC1, RPSA, ATP8A2, TREX1, PARP1, TSC22D3, CST5, PRF1, STK40, CLEC4A, DDX3X, GNAS, TIA1, KDM4B, TLN1, SOCS3, HBB, PRKD1, PNPLA2, KAT2A, SIRPA, CGA, HIBCH, BCL10, IFNAR1, PIAS3, CMTM3, RBP3, DLK1, TRAIP, IPMK, SLC2A4, TCIM, IL23R, FGF21, PTGES, SPHK1, CAST, IFNE, FCGR2A, USP19, UNC5B, BACH2, BGN, TLR4, ZIC2, CCNC, FOXA1, AIMP1, FCER1G, IFNA21, CD28, B4GALNT1, HPGDS, ACOD1, WBP2, TOMM20, RARB, SERPINE1, ITGB4, TLR9, GRIN3A, CLCN5, PIK3CG, PHLDA1, TGFBR1, TSPO, CLEC7A, PSMB11, TBX21, LTB4R, APOH, PPT1, CLEC10A, IL6R, IRF2BP2, CCND1, SATB1, SCARB1, STAT1, YTHDF1, TRPS1, ZBTB16, PLCE1, ADORA1, LRBA, DDIT4, ERBB4, DUSP4, RBP4, MEF2C, MOG, TLR5, ERFE, EPCAM, RNASEH2B, C5AR2, USP38, ARRB2, LOXL1, SIX2, SND1, ABCG1, GRP, BRCA1, PTN, KRAS, SHH, PTX3, MANF, GSN, SMARCAL1, NEUROG1, LY6E, SYVN1, MIF, SLCO1C1, NSUN6, MAPKAPK2, IGFBP3, FHL2, HLX, IGF2BP3, DGKZ, CCL20, RAD21, H1-6, HDAC1, CCR5, TFAP2B, TCF7, NR1H3, FBXO42, TNFRSF11A, TRIM21, PCSK9, POMC, ACE2, ST14, NOD1, CHRNA7, UCHL1, CXCL12, PRRX1, EIF4B, ITGB5, IMMT, RACK1, TNFSF10, HAPLN1, METTL3, HDAC4, ECSIT, TREM2, E2F2, MED1, TNFAIP6, FKBP4, CREBBP, IL17RA, IRF4, IL32, HSPD1, AKT2, C5AR1, RAF1, KL, PTGER3, ZC3H12A, NCOA3, SFN, STAT5B, GPR39, KLF3, AIF1, ELOVL3, BTLA, ILF3, ARL6IP1, MAPK1, MAP2K3, NFKBIZ, FTO, TBXT, CEBPE, PF4, OVOL2, SAA1, NCF4, PDHA1, MAVS, RELA, MAPT, YOD1, NLRP12, GDF2, CTNNB1, ARID1A, NR5A1, RFX1, RBCK1, NONO, PRKACA, CCL18, CR1L, PNPLA7, KCNIP3, COLQ, VIM, CXCL16, IL36G, MSTN, NEU3, MST1R, LDHA, SMPD1, ALOX5, HGF, GADD45A, ZBP1, DNMT1, CCN4, ADA, SLPI, BCAP31, APTX, RNF128, TTR, S100A6, LGALS3, SENP3, LDHB, VHL, EGF, CREB1, C3AR1, IRF1, NGF, ACKR2, LRP1, KLF4, PARP2, NOX4, HOXA10, ETV4, SOCS2, IL10RA, FOS, SASH1, JAK3, PIAS1, IL6, NR1H2, POR, TNFSF13B, IL36A, MITF, OLR1, LAPTM5, PAX5, PPARGC1A, ZC3H14, TAP1, LIF, ZBTB10, NKX2-3, RNASE2, RORC, SALL4, IL4, IRGM, GATA2, IFNA2, TRPC3, PAX2, IGF2BP1, IRF8, ZFP91, SPDEF, CBL, SIX5, SPP1, MEOX2, CDKN2A, TRAPPC1, DUSP14, HOXB5, TNFSF9, FURIN, SUPT20H, CCR6, MMP8, PPARG, ST8SIA1, DOCK8, GATA1, ROCK1, GJA1, STAT5A, CGAS, DLX1, KDM6A, HDAC2, FGFR3, ADORA2B, NR0B2, ZEB1, TRAP1, IL17A, APH1A, NFKBIA, TRADD, EPAS1, TNFSF4, SPRY2, ZRANB1, CASP4, CALCA, OXT, SIRT6, ABCA1, EGR2, RBM5, TNFSF12, HSP90B1, DDB1, NME1, AIRE, ITGA5, MMP9, IRS2, ZFP36, DSCAM, IL1RN, WDR77, EZH2, IFNA4, BTNL2, CHUK, RIPK2, TPH1, WNT4, SAMSN1, PCDH10, TRAF4, IL2, KDM8, PRKCD, JAK2, TBX3, P2RX4, AGO2, TNFRSF10A, GHRL, ATP2B2, HHEX, NDRG1, SLC15A4, SLC6A1, GHR, MAP2K5, ROR2, CHD4, TNFAIP8, ETV3, MYCN, CD40LG, QKI, KCNN4, JUNB, TWIST1, TICAM2, RNF138, ZNF106, HSP90AB1, NHERF1, C1QA, CBLB, MFGE8, DNMT3B, CASP3, IRF9, IL5, STAT2, APOC3, TOX, RNF2, LRP6, PRKAR2B, ZNF148, CDKN1B, SNCA, FGF7, TP53, TNFAIP3, IL12A, KDM4A, ACSL4, DUSP9, GCG, BHLHE40, NPC1, CARM1, LTA, DDIT3, BDNF, PTP4A1, FGF8, IFNGR1, FOSL1, EPRS1, ETS2, UNC93B1, MST1, COP1, LRP1B, ELF3, RNF181, TSHZ3, MYC, PDGFB, CD209, CSF1, TIMP3, CXCL3, GAB1, MET, PTPRJ, DTX1, RARG, IL18, TM4SF5, PRKG1, ADORA2A, FYN, IFNA7, DNMT3A, TYK2, FADD, MYD88, HMGB1, IL1A, EGFR, FABP5, TARDBP, MYOC, CCN2, CLEC4D, IL1R1, POU2AF1, PDCD1, MAP2K4, CSF3, TGM2, CAMP, PTPN6, HAND1, ANGPT2, CRYAB, CARD9, HIC1, FOXO1, S1PR4, IGF2R, TRPA1, PLP1, IRF5, IFNA5, TLR2, PRDX5, PSEN1, PLA2G10, GPX1, IL7R, STING1, CD40, CXCL6, HNF1A, EOMES, CCL3L3, NAMPT, ATM, LILRB4, RAMP1, NFIC, S100A4, DIO2, SMAD7, RXRB, CYLD, PRKCI, DEPTOR, FZD9, LAMA5, NPY, CXCL1, CD1A, IFNA14, FABP4, KEAP1, PTGDR2, IL24, PIMREG, NCOA5, ACVR2A, CAMK4, CD83, ORMDL3, GDF11, IFNA10, HOXB13, CALR, JAK1, MYF6, BRD4, IL33, ELANE, PTAFR, BMP4, GFI1, ARRB1, DNASE2, NCF1, ADAP1, EP300, PLAAT4, IKBKB, FMR1, WNT5A, RXRG, IFI16, ACVRL1, CEBPB, STK3, DRD2, SFRP1, IFNA8, IL19, INSIG1, CCL3, USP7, TNF, FBN1, PLK4, RXRA, KMT2D, SDCBP, SOD3, POU4F1, VEGFA, LAMA4, IFNG, NLRX1, BTG2, PAX7, NACC1, CCL5, MECP2, PALMD, SIM1, TLR6, MAPK14, IKZF3, ZNF768, HOXA5, MAP2K7, STK26, NEDD4L, IGF2, NR5A2, CLPP, RICTOR, ACAN, ANXA2, IL31, LBP, TCF4, CBX5, PTGS1, FNIP1, S100A8, FZD4, ITGB6, PANX1, ESRRB, PRKAA1, CXADR, IRF3, IL21, MUC4, PTPN11, CASR, ITGB3, ALOX12, EIF4EBP3, CDX1, APOE, FOXA3, MAPK7, MMP2, KDM3A, DYSF, OSCAR, CXCL17, TIMP1, EIF4EBP2, ARHGAP21, PTEN, MALT1, LTB, IRAK3, IFNA1, TIRAP, ASCL1, KRIT1, EPHA2, NOTCH1, TXNIP, RIGI, ZBTB20, RPS6KB1, PKD1, RBL1, PTBP1, ID3, FHIT, EDN1, GPS2, CXCL2, PIWIL4, NFATC1, GRN, PRKCQ, HNRNPK, GHRHR, IL12B, IL36R, SLC2A1, IL27, ICOS, RAPGEF3, CCR3, PRDM2, TRIM26, SOST, CCL21, RC3H1, ADORA3, IL37, PRDX1, MAP3K3, PHLPP1, IKZF2, TRPV4, IGF1, ONECUT2, EPHX2, COPS5, PRNP, RNF20, FOXO4, PML, ZFPM1, IRF7, IL1B, GSTP1, IRS1, RETN, ESR1, ARNT2, PRKRA, TREM1, GPBAR1, AGT, KLK5, IL7, MAP2K1, CRKL, NEUROG3, TNFRSF18, SCD, TLR7, IFNA6, IGF1R, EREG, CXCR3, DSCAML1, ERN1, BCL6, CNOT12, ERBB2, BAG1, SOD1, MMP12, PROC, CTLA4, LACTB, NR2F2, CD36, LTBR, APP, PTK2, MAPK3, MYOD1, SIGIRR, ETV7, SENP1, SOCS1, ITGB1, G6PD, TCF20, ADAM8, PHB1, ATF3, NUPR1, TNIP1, PTGER4, FN1, STIM1, PTGIS, SMARCA2, FCGR2B, RIPK1, IL26, CD2, HIF1A, CDK9, FBXL6, KLF11, H1-2, FASN, CD5, PTTG1, SMAD2, ID1, GPER1, ADCYAP1, PSEN2, RELB, NTN1, IFNL4, TSC2, XDH, USF2, MYCL, KDM4C, IFNA16, PAX8, CTCF, STK11, IRAK4, IL3, JAG2, NOS2, MAPK9, CCDC88A, NR1D2, CORT, TICAM1, P2RY6, IFNL3, TFAM, IL17C, RTN4, BCL2, SAFB, CD3E, HSF1
Column: 41467_2025_65154_MOESM8_ESM.xlsx-Supplementary_data_6-Unnamed_1

Genes (905): NXPH2, TNFSF15, SERPINA10, ESR1, PTPN9, HEPHL1, DCN, GREM1, TAX1BP1, NRG2, SRSF7, FCGR2A, LAMA4, INHBB, LRRTM4, LAMTOR3, FCN1, LTB, FLRT2, CSF2, PARK7, RAF1, LCORL, CCL22, BMP4, CEACAM3, COL13A1, KLRG1, PRKCQ, ABL1, TNFSF12, LGR5, HGF, PARP1, POSTN, CELA2A, HAVCR2, TNFSF14, BGLAP, CXCL8, BTC, PRSS22, PLA2G2E, C1QTNF9, EIF4E2, THYN1, PSMA4, GRP, CHEK2, CD177, TMX2, YES1, DEFB129, ST6GALNAC3, STC2, ARSB, FGF22, SCARA3, IL20, TNFRSF1B, LRP1, CRKL, SOD1, DIABLO, CHEK1, TMED2, GRAP2, AMIGO2, UBC, KLK10, CLEC4C, CTSL, KLC1, KIT, ERAP2, IL36B, SULT2A1, SLITRK5, EPHA3, CNTF, IL12RB1, FST, NTN4, CTSO, ZAP70, NTN1, AXIN2, SCGB1C1, SFRP4, SGTA, ARHGEF10, CHCHD10, CCL25, CD79A, IL18, PROK1, EFNA4, CD14, HEXB, COMP, RBL2, ALDH3A1, CSF3, TPSB2, FREY1, ATP1B2, BTK, FGF20, PPP2R3A, CTBS, GPHB5, HPX, FGF3, SIGLEC14, PLTP, SHH, ERLEC1, TRA2B, ST6GALNAC2, EDA, ARPC3, SPN, CTSD, EHMT2, CPT1B, CDK5R1, C4B, CTNNA2, SLPI, LETMD1, IFNB1, C1QB, PCDHGB2, TBK1, MAP2K4, DCP1A, PCYOX1, F3, NPTX2, PAX4, BMP6, CREB3L4, PSG3, IBSP, PNPLA2, LY6G6C, HMGB1, EDIL3, MMP8, HNRNPM, SH2D1A, CRTAC1, IFNGR2, WDR1, CSF1, TNFSF18, GZMB, TNFRSF9, TNFRSF10B, GP5, ACVR2B, AZGP1, CD83, MMP17, COL1A1, CD96, APLP2, IGLL1, TNFSF11, PLCB1, CLEC7A, LTA, FGR, ULBP1, PLK1, TG, FGA, CD93, CPD, LTF, GCNT1, CRK, IFNG, OLR1, COL28A1, ADH1B, NCR1, TGFBR2, ACHE, PLAUR, FGF7, C1QTNF3, ROBO1, MASP1, YWHAZ, BAD, CHP1, PRDX5, CSF2RA, IFNA4, MMP12, IL6, FBN3, PTPRU, HNRNPF, RACGAP1, NR1H4, GH1, CCDC90B, CTNNB1, NLRP4, NRP2, SEC61G, IFNW1, REN, SAA1, PLA2G2C, LIFR, THBS1, VAMP8, GPR142, NCK1, LRFN2, EFNB3, PSME3, HMGN1, CERS5, C8A, A2M, LEPR, KLRC3, SLC30A5, CXCL11, ADAMTS1, IFNL1, FOLR3, HNRNPA2B1, TREML2, PRDX4, THBS2, CCL23, ADAM17, CAMK2D, PRKCZ, CPB2, PTK6, NPTX1, FBP1, TNRC6B, APBB1, TCN1, AP4M1, LIPA, SPTAN1, IFNAR1, EFNB2, FCER1A, ALOX15B, IL36R, C11orf68, MAP3K3, ANGPT2, CMA1, SFRP2, CD300E, GALNT13, LRRTM2, PRL, PLA2R1, RSPO4, DEFB134, COL18A1, IL10, LAT, BMP15, IL12A, CD300A, FGFR4, LILRB2, OSM, ICOSLG, NPPA, SHISA3, LYN, PF4, GRID2, VWF, PTPN11, TNFRSF14, CAMK2B, VPS4A, PPIF, LHCGR, GZMK, ENAH, IL17C, FGF1, LMAN2L, MAPK13, CSAG1, ITSN1, RRAGC, EPHB4, SYTL4, TNFRSF11A, CPVL, IL22, MATK, HSPA1A, BGN, NUDT3, HNF4A, SPON1, SIRPA, CXCL16, MMP16, GNS, SIGLEC15, IGFL1, NUDC, LGALS9, CD47, FGFRL1, PLA2G12B, TNFSF13B, NBL1, TNFSF9, FGFR1, INHBA, GZMA, CRTAM, PATE4, UNC13A, IL6R, VCL, COL26A1, MDM2, IL1R1, NFKB1, MMP20, COL9A1, RAD23A, FAF2, RASA1, EDAR, FGF19, NME2, MAPKAPK2, PLCG1, IGFL4, KLK8, VTN, UBE2J2, PCSK9, GPNMB, ROR2, DEFB132, TXNDC5, C3, MXRA8, GAA, CDH15, PROC, IL17RD, OOSP2, HBEGF, PVRIG, FGFR3, CDH2, XRCC6, BLK, IL22RA2, SPSB1, PSG2, CDK2AP1, SELPLG, IL36A, LRP11, ADAMTSL2, IL4R, OSCAR, TNXB, RPS3A, PLAT, GPC5, RAB5C, MPZ, APAF1, IL20RB, SNAP29, TNFRSF10D, NCR2, SOCS3, ISG15, ATP1B1, NRG3, DOK2, KLRF1, LTB4R, GZMH, COLEC12, CRISPLD2, ACE2, CDH12, CHL1, PDCD1, PPP2R5A, NDUFV2, KLK15, LILRB4, JAG2, SEMA4C, HBE1, TNFRSF13B, UFC1, PTPRR, CLSTN3, EPHA10, WNT3A, COL15A1, FOXM1, NGF, CTSA, PSMB1, CLK2, YWHAE, CLINT1, THBS3, PEX14, CDNF, EDA2R, SYT17, IRF4, EDN2, KIF23, HLA-DPB1, FGF4, IL24, G3BP2, CXCL3, ERH, GPR107, CPA4, NOTCH2, CTSS, IL18RAP, F8, VCAN, MATN3, MMP3, BDNF, MMP9, MUC15, CYB5A, TMCC3, TREM1, UTS2R, THSD7A, CCL14, SERPINB1, RAC1, KEAP1, TMPRSS11B, IL1RN, GPC3, PDGFRB, GHR, NFATC4, XCL1, RBP4, IL32, DDX19B, KCNE2, PTX3, NTF4, ENTPD1, CKB, DKK2, KDR, ITGA2B, LILRA5, P4HB, ITGB2, TNFRSF4, CD300LB, FGF18, ITGB1, ICAM4, MPL, IGSF3, RPS6KA3, PRKCI, SIGLEC9, RAG1, ANTXR1, NRAS, IL18R1, FGF12, CD40LG, CD58, IL34, CD40, S100A4, APOL1, MST1R, DAG1, TNR, KLK3, TNFRSF11B, BMP1, IFNGR1, ACLY, ADAM9, RAB27B, PCNA, IL10RB, CCL16, IL9, ATG5, GFRA3, PPID, IL15RA, PARP16, ACACB, KLK7, NRG1, CD84, FLT3, LTBR, COL25A1, ADAMTSL1, PSAP, CHD7, FASN, FGF6, KLK5, CTLA4, DDC, SPON2, MYL6B, C1GALT1C1, CHGB, STAT1, DEFB116, IFNA16, CXCL1, BMPR1A, RSPO3, SERPINA5, ELF5, DUT, CXADR, DIRAS3, GP1BA, RPS27A, TNFRSF1A, INS, CD86, IL20RA, RAD23B, PDGFB, TP53, RXFP1, APOB, SERPING1, APOM, P4HA1, PRSS3, CSF2RB, HDGF, DEFB104A, IFNA14, DEFB103A, RAP2A, STAT3, MMP1, CD300LG, AHSA1, GZMM, ULBP3, UBL4A, DEFB110, MLEC, ATP1B3, DEFB118, ALDH1A1, MAPKAPK5, ADAM11, HSPB1, ECE1, ROBO2, DDR1, ENTPD5, IL10RA, ELK3, MGAT1, EPHA1, FLRT1, IL1RAP, IFNL2, ABLIM3, BIRC3, MAX, FTL, POMGNT1, GABBR2, HCK, IRF1, ANXA2, CPB1, APOD, STAT6, CSF3R, FLNA, SPP1, IRF2, IL17F, RPS3, PRLR, GRB10, GJA1, FMR1, RND1, FRS2, GDF15, NRXN1, GPI, IL18BP, ARSA, RBFOX2, PABPN1, ITGA5, TPI1, DNAJC15, F7, ITIH3, LRRC4C, MFGE8, PSMD1, CRISP3, F5, NANOG, HDAC8, SMPDL3A, DEFB119, WIF1, VEGFA, PILRA, KLK6, PTK2, STOX1, ABL2, TLN2, HMGCR, KLK4, MSH2, FLT3LG, ERBB2, IL4, EPB41, COX7A1, KLK14, ZBTB33, CDC42, ELK1, NTRK2, IGF2, MUC4, ALDH1A3, YWHAQ, CD8A, BMP10, DNM2, NUP98, SIRPB2, CAPN3, TNFSF8, IL3RA, GP6, FGF16, GALNT10, ICOS, ITIH4, WNT7A, DKK3, COL6A5, SERPINA3, TEC, IL17RB, MBL2, MYO6, CTRL, IL2RB, MANBA, L1CAM, FCGR3B, KREMEN1, CD109, RPS6KB1, APOE, ETS2, NSFL1C, COL6A3, C1QC, DNASE1L2, TOLLIP, SERPINA12, MST1, VCAM1, PRCP, FLRT3, FCN2, TNF, RAN, IL12B, CTSH, CDH6, FCGR1A, TIAM1, PDIA3, KNG1, CCL27, CSNK2A2, MAMDC2, PDE5A, CAMP, DSC1, TMPRSS11D, DEFB108B, CCL21, M6PR, GSK3B, WNT5A, SFTPC, MUSK, CCL7, CXCL10, PSMD11, STIM1, CDH11, CCL2, FAS, CXCL13, C8G, C2, SMAD4, CDH7, HERC5, APOA2, APOA5, PODXL2, ADM, DEFB128, IL21, PGF, MEF2C, PDE9A, CDKN1B, THRA, EGFR, UTS2B, MMP10, CCL5, DYNLL1, ACP5, IL23A, OAS1, TF, IGFBP6, GALNT16, MGAT4A, UNC5B, ISM2, NR3C1, ARHGEF25, AIFM1, FGFR2, ARHGAP1, F2, GSN, ARTN, RIPK2, GSTP1, NRXN3, PPIA, CLCF1, LCK, NCR3, PA2G4, HLA-DMA, IER3, ADSL, MUC1, LILRB3, IL12RB2, CGA, CAMKK1, GALNT3, EPO, CDH3, GDF11, MAPK9, CCL18, FGF8, ITCH, KLRK1, MDH2, GSTA4, YWHAB, KRT20, CD59, MMP19, IL17A, PDK2, MAP4K1, COL20A1, ALK, ELMO1, TGFB1, CEACAM1, PAFAH1B3, KEL, SCARA5, PDPK1, TGFB3, MMP7, EFNB1, DEFB123, UNC5C, SERPINA6, CTSV, FASLG, HAT1, CILP, IL22RA1, IL5, RANBP3, ADAMTS4, TIMP4, SERPINC1, MDH1, FYN, MCL1, BOLA3, FSTL3, NEGR1, EPS15L1, CSK, RAET1L, ADAM12, DEFB107A, SERPINA4, TRAF4, KRT18, DEFA5, DEFB124, CCL20, TREML4, MAP4K3, TKT, PTGS2, SATB1, ADAMTS5, FBL, FAM151A, KLK11, RUNX3, IL2RG, TMX3, IL11RA, EZR, CUL3, BST1, SHC1, HNRNPA1, LEP, BIRC5, IL5RA, PLBD2, SIGIRR, NTF3, TREM2, PSMA1, FOXC2, EVA1C, PIGR, ARK2C, BIRC7, CSNK1G2, CTF1, ERN1, SMURF2, TIMM50, RPS7, NDUFS4, ITGB7, TNFRSF18, ICAM3, HNRNPAB, ITIH2, IL1R2, C5, ADH7, TMPO, TAFA5
Column: 41467_2025_65154_MOESM12_ESM.xlsx-Supplementary_data_10-Unnamed_4

Genes (149): PLA2G7, KLRC3, CTHRC1, TINF2, TP53, LYZ, B3GNT8, HEXB, LTBR, BCAR3, HGS, BCL2L1, SNX8, DPYSL3, SOST, ATP1B4, CCL22, CST7, ADAM12, C1QL2, PDIA4, MMP13, IL1R2, IL20RB, RHOA, B3GALT6, ARMC5, AHCYL1, TNFRSF1B, SH3BP2, SPP1, KCNIP3, S100A4, DLK1, GFAP, SOSTDC1, TMOD3, LRRN1, CGREF1, IL7, C2, FAXDC2, KIN, FMOD, CEACAM4, STX4, H1-2, JAM2, SPINK2, CD80, CHIT1, ACP1, CCL23, CX3CL1, EIF3J, YTHDC1, FASN, GPNMB, CST4, ARHGAP5, COL15A1, SF1, CILP2, MSMP, DMPK, EPB41, OIT3, IL5RA, SPARCL1, TDP1, NGF, G3BP2, RBL1, CCL14, NEU1, COL6A3, PDLIM4, NPS, HLA-DQA2, MCTS1, GHDC, C1QTNF3, POSTN, LIPK, COL28A1, PLVAP, CTNNB1, HNRNPAB, NOTCH2, PSMD1, TMOD2, KDR, GNLY, IGFBP6, IFNA8, RNASE6, FCGR1A, PRSS8, IL22RA2, SRSF7, DNAJB9, HMG20B, ADAMTS6, AK5, EFNB3, RRAGC, BPIFA1, ECEL1, MYL6B, PRKCA, REG3G, WFIKKN2, CXCL13, ARID1A, OLR1, DEFB108B, RRM2B, MSN, PPY, LILRA5, IDE, CHI3L1, ANG, IFNA4, CDCP1, ABO, IGFBP5, MAP4K1, TAPBPL, MMP17, TXNL4B, S100A9, LAMP3, LANCL1, KLK10, ATP5PF, COQ8B, SEMG2, AKR1C1, PGM1, TNXB, CSF1R, COX7A2L, PCDHAC2, RMDN3, C1orf198, BOC, HBG1, PCDHGA12
Column: 41467_2025_65154_MOESM13_ESM.xlsx-Supplementary_data_11-Unnamed_1

Genes (235): CD209, SHMT2, BACH1, ABL1, GCA, MXI1, EBI3, CDCP1, HCK, SLC6A9, CXCL16, PDIA6, ARPC3, UNC5C, SIGLEC1, GRID1, PILRA, JCHAIN, LTF, CD207, CDKN3, PRRG1, AIF1, SLAMF1, OSM, ADA2, MSLN, CPB2, CARD9, ARSA, ADM, TREML2, GREM1, IL1RN, FGF1, IL10, F2, TNFRSF10B, TYMP, CHIT1, LANCL1, DERL1, ACP7, EDIL3, TKT, LYN, CHP1, CD48, PRB4, CD14, LILRA5, C1QC, MIOX, LILRB2, CD300C, SCIMP, SPP1, LGMN, SMPDL3A, LINGO1, P4HB, LILRB1, CLEC7A, RIPK2, TFF2, ITM2B, PTK2, CEACAM3, SYT9, CA2, SECTM1, TREM2, ALOX15B, SAT1, SEMA6A, OAS1, TNFSF13B, GRN, NAMPT, CCL24, OSCAR, VSIR, TMPO, MGAT1, APOA2, PTX3, CD1A, TNFRSF1B, PPCDC, PIGR, CCL18, MMP12, ASGR2, CXCL3, MMP19, SERPINB1, SEMA3C, IFNGR2, DSC2, GGH, TNFRSF18, KIF23, PRLR, NECTIN1, INSIG1, PLAUR, CTSL, SPN, C2, GNS, PKN1, CTSS, DNASE2B, WARS1, SLAMF7, IL10RA, MMP9, ERN1, S100A11, GRB10, PLTP, TNFRSF17, LTB4R, PSAP, HBEGF, MT1F, SDF2L1, HPSE, FCGR2A, CCPG1, DPEP2, CD300LB, CXADR, CD163, EDA2R, MYO6, CCL20, LCORL, RPN1, DIXDC1, F5, ENOX2, KLK6, FOXM1, PIM1, PRDX4, QPCT, FGFR2, OLR1, CXCL10, C1QB, BIRC3, TF, SPOCK1, PPP2R3A, CBR1, LGALS9, JAKMIP3, SLC4A8, SIGLEC14, PLK1, DPEP1, WBP1, TXNDC5, FGR, ADAM17, PGD, QKI, MDM2, CEACAM4, CRISP3, PDZK1IP1, PLBD1, ARHGEF10, POLI, RNASE2, TFF1, CA6, CNP, ATP1B3, LIPA, FCGR1A, BUB1, TREM1, EVI2B, CD300E, CD86, FCN1, TMEM52, CCL7, TXNDC15, MSR1, LTA4H, CTSD, FTL, SEC11C, ATP1A1, HLA-DMA, THBS1, ELAPOR2, CTSC, IGSF11, CLEC12A, ITGB7, CSK, TNF, TNFRSF13B, APOE, HHIP, SORT1, QDPR, LIPN, PTPRH, CXCL8, APBB1, LYZ, LGR5, BST1, KEL, S100A4, NFKB1, FLNA, CHI3L1, VNN2, IL18BP, FEN1, APLP2, NAAA, CD38, G0S2, CXCL1, LST1, ELMO1, CTNNB1, LRP2
Column: 41467_2025_65154_MOESM17_ESM.xlsx-Figure_2-Unnamed_1

Genes (58): PRB4, CFHR1, IL2RG, ITGB2, TNFRSF1B, CD300C, PDIA4, FCMR, S100A11, GZMA, CSF1R, CCL17, CDCP1, IL1RN, LYZ, HEXB, CD8A, GZMM, COLGALT1, IL32, CD55, LTB, SH2D1A, PIGR, PPBP, FCRL3, GABARAPL1, MMP9, GPD1, CD72, SPINK2, CD7, TREM1, LGALS9, CRTAM, CST7, TNFSF13B, CHI3L1, WARS1, CCL22, IL2RB, LILRA5, OSCAR, CHIT1, OLR1, CHI3L2, DNAJB9, VSIR, SIGLEC7, CEMIP2, FCRL1, CD40, TRABD2A, STAB1, GNLY, LTA, LAG3, SPP1
Column: 41467_2025_65154_MOESM17_ESM.xlsx-Figure_4-Figure3c

Genes (16): CCL22, MMP9, TNFSF13B, ITGB2, NEFH, IL2RB, IL12B, CCL17, TXLNA, TNFRSF11B, IL1RN, CD8A, IL6, LTA, ITGB1, TNFRSF9
Column: 41467_2025_65154_MOESM17_ESM.xlsx-Figure_4-Figure_4e

Genes (23): IL33, RXRB, IL1B, DOCK8, CD40, TNF, NFKB1, RXRA, HAVCR1, TSLP, TYK2, IFITM3, IL7, PPARG, STAT3, FCGR2A, MAVS, IRF7, CSF1, IL22, CD40LG, CLEC7A, BCR
Column: 41467_2025_65154_MOESM17_ESM.xlsx-Figure_4-Unnamed_17

Genes (23): C9, OSCAR, WARS1, LTA, IL2RB, CSF1R, TREM1, UMOD, CD84, G3BP2, GPNMB, CRTAM, MAP4K1, NEFL, TNFRSF1B, LGALS9, GFAP, CD300C, ATP5PF, LILRA5, OLR1, ITGB1, NEFH
Column: 41467_2025_65154_MOESM17_ESM.xlsx-Figure_4-Figure_4j

Genes (59): TNFRSF19, PEX14, FASN, NPS, APOD, MSN, ECM1, DLD, KDR, ARHGAP5, PCDHGA12, CILP2, ROR1, UBQLN4, NBL1, CD55, HEXB, VTI1B, CFHR1, ROBO3, PRSS8, CALCOCO2, TMCC3, PRKAR1B, PRKCG, PEAR1, SCARF2, FGFR3, TMX3, CLINT1, JAM2, CNTN1, PCDHGA10, ADAM12, MXRA8, PCDHAC2, IL2RG, PRKCB, GABARAPL1, NRG1, NRP2, CREB3L4, PLXNA1, DLL1, PDIA3, RAF1, C1GALT1C1, FAM171A1, TIE1, VTI1A, ROBO4, PDIA4, STAB1, ERAP2, TAX1BP1, DMPK, UBB, MVK, DCBLD2
Column: 41467_2025_65154_MOESM17_ESM.xlsx-Figure_4-Figure_4k

Genes (219): CHI3L1, AGAP2, ASPRV1, TNFSF11, ENTPD1, EPHA4, CD200R1L, NEFH, RGMA, WIF1, ANG, CNDP1, APOE, RAP2A, TMEM132D, GLCE, MBD1, C8G, TCTN2, VWC2, L1CAM, CGA, MMP8, IL36A, CRYZL1, APOA2, ATP1B1, COL8A1, NRXN3, ADA2, NGFR, PCSK7, ENTREP1, CA5A, FAM163B, EPHA5, ADAM23, APOL1, FAS, OLR1, TNFRSF9, SERPINA3, C14orf93, TIMP4, TPSB2, FLNA, NEGR1, CBLN1, GPNMB, TNFRSF1B, AIFM1, IL6ST, LAYN, HLA-DQA2, C1QTNF3, UBE2J2, PTPRR, CLEC2L, CHGA, CTSH, B3GLCT, NPTX2, ANXA2, LALBA, PTPRJ, MRPL14, LGALS9, TREM1, ARSB, FGFR1, LRP2, KIT, MANSC1, BCAP29, PDGFRL, SEMA3G, KLRG1, NPTX1, MMP9, CD177, FCGR3B, IL22RA1, CUZD1, GOLM1, KIRREL2, DLL4, AXL, MCF2L, FAM241A, BAMBI, STAU1, ATG5, MUSK, MMP17, BSG, WNT5A, FTL, GNS, ENOX2, TMCC3, ICOSLG, MMP7, LRIT3, TREML4, CHGB, DEFB1, CDCP1, RAB22A, HSD17B14, FGF19, OLFM1, LYVE1, WFDC1, TCN1, LRRC37A2, HMGB3, ANGPT2, RPS27A, TMEM40, IGFL1, SVEP1, GDF11, NOTCH2, IL5RA, TP53I11, SERPINA5, ROBO2, SHBG, WFDC11, CHST5, RTN4R, SFTPC, MMP3, STOX1, LYPD3, NOTCH3, EDC4, UNC5B, NELL1, DRGX, MRRF, DKK3, ADAMTS4, TXNDC5, CHST6, MUC15, TEC, CPD, PDGFRA, DSC2, RGS10, LILRA5, GPC3, INSIG1, PCDH10, QDPR, NRXN1, SELPLG, PPP2R5A, VSIG1, NTN4, EDF1, TMEM132A, SPOCK1, CD48, BGLAP, SOCS3, RPS6KA5, CRTAC1, TRABD2A, FAM177A1, IGFL4, MFGE8, CA8, SGCB, EPHB6, CA13, FSTL5, CLCF1, TNFRSF18, LRFN2, IFNG, FGF12, TNFRSF17, PLXNB2, ADAMTSL2, CHL1, TMEM132B, CER1, RARRES1, CD47, IL3RA, SLAMF1, ENTPD3, LYZL2, CD14, NXPH2, PCDHA7, KLHL12, MIOX, TLR4, NTM, VEGFA, CTBS, HHIP, NCAM1, EPHB2, C1QTNF1, IGFLR1, COX8A, JAG1, CNTN4, LINGO3, NOTCH1, PLCB1, CPB1, DEFB119, CRELD1, CD86
Column: 41467_2025_65154_MOESM17_ESM.xlsx-Figure_6-Figure_6a_-_volcano_plot

Paper: PMC12695886 (part 1 of 2)
